Paper: PMC13761366
Gene lists read by software from the paper's tables and supplementary files (Rummagene). Names were converted to human gene symbols, whatever the organism studied; row order is not kept.

Column: v1.xml-Table_3-Gene
Genes (7): CP FHL1 ITIH1 ITIH4 MYOM1 MYOZ2 NID1

Column: mmc1.xlsx-Full_Data_Matrix-Gene_Symbol
Genes (1579): A1BG A2M AASS ABHD10 ABHD11 ABLIM1 ACAA1 ACAA2 ACAD10 ACAD8 ACAD9 ACADL ACADM ACADS ACADSB ACADVL ACAT1 ACBD3 ACE ACO1 ACO2 ACOT13 ACOT6 ACOT9 ACSF2 ACSF3 ACSL1 ACSS1 ACSS3 ACTA1 ACTA2 ACTBL2 ACTG1 ACTG2 ACTL6A ACTN1 ACTN2 ACTN3 ACTN4 ACTR1A ACTR2 ACTR3 ACTR3B ACY1 ACYP2 ADD1 ADD3 ADGRE5 ADH5 ADHFE1 ADIPOQ ADIRF ADPRHL1 ADRM1 ADSS1 AFG3L2 AGL AGPAT5 AGRN AHCY AHNAK AHSG AIFM1 AIMP1 AK1 AK2 AK3 AKAP12 AKR1A1 AKR1B1 AKR7A2 ALAD ALB ALCAM ALDH3A2 ALDH4A1 ALDH5A1 ALDH6A1 ALDH7A1 ALDH9A1 ALDOA ALDOC ALPL ALYREF AMBP ANK2 ANK3 ANKRD1 ANP32A ANXA1 ANXA11 ANXA2 ANXA4 ANXA5 ANXA6 ANXA7 AP2B1 APEH APIP APMAP APOA1 APOA4 APOBEC2 APOC2 APOC3 APOE APOO APOOL APP ARF1 ARHGAP1 ARHGDIA ARL6IP5 ARMC10 ARPC2 ARPC3 ARPC5 ARPC5L ART3 ARVCF ASB2 ASPN ASRGL1 ATAD1 ATAD3A ATP1A1 ATP1A2 ATP1B1 ATP1B4 ATP2A2 ATP2A3 ATP2B4 ATP5F1A ATP5F1B ATP5F1C ATP5F1D ATP5IF1 ATP5ME ATP5MF ATP5MG ATP5MK ATP5PB ATP5PD ATP5PF ATP5PO ATP6AP1 ATP6V1A ATP6V1B2 ATP6V1E1 ATPAF1 AXDND1 B2M BAG2 BAG3 BANF1 BASP1 BCAM BCAP31 BCAT2 BCKDHA BCKDHB BCKDK BCL2L13 BCLAF1 BCS1L BDH1 BDH2 BGN BLMH BLVRB BNIP3 BOLA3 BPHL BSG BST1 BZW2 C1QBP C3 C4A CA1 CA2 CACNA2D1 CALD1 CALM3 CALR CALU CAMK2B CAMK2D CANX CAP1 CAP2 CAPN1 CAPN2 CAPNS1 CAPRIN1 CAPZA1 CAPZA2 CAPZB CARS2 CASP3 CASQ2 CAST CAT CAV1 CAV3 CAVIN1 CAVIN2 CAVIN3 CBX1 CCAR2 CCDC47 CCDC51 CCT2 CCT3 CCT4 CCT5 CCT6A CCT7 CCT8 CD44 CD59 CD5L CD74 CD81 CDC37 CDC42 CDH13 CDH2 CDH5 CDK5RAP1 CES1 CETN2 CFB CFL1 CFL2 CHCHD2 CHCHD3 CHCHD4 CHCHD5 CHCHD6 CHGB CHP1 CHTOP CIAO2B CISD3 CKAP4 CKB CKM CKMT2 CLCC1 CLEC3B CLIC1 CLIC4 CLIC5 CLINT1 CLIP1 CLPP CLTA CLTB CLTC CLU CLYBL CMC1 CMYA5 CNBP CNN1 CNP CNPY2 COA3 COA6 COA7 COL14A1 COL15A1 COL18A1 COL4A1 COL4A2 COL6A1 COL6A2 COL6A3 COL6A6 COLEC12 COLGALT1 COMP COMT COMTD1 COPE COPS2 COPS3 COPS4 COPS5 COPS6 COPS7A COPS8 COPZ1 COQ3 COQ4 COQ5 COQ6 COQ7 COQ8A COQ9 CORO1B COX17 COX19 COX20 COX4I1 COX5A COX5B COX6A1 COX6A2 COX6B1 COX6C COX7A1 COX7A2L COX7C COXFA4 CPB2 CPLX1 CPNE3 CPOX CPT1B CPT2 CRAT CRELD1 CRIP2 CRYAB CRYZ CS CSNK2A1 CSNK2B CSRP1 CSRP3 CST3 CSTB CSTF2 CTNNA1 CTNNA3 CTNNB1 CTNND1 CTSB CTSC CTSD CTSZ CTTN CUL5 CUTA CYB5A CYB5B CYB5R1 CYB5R3 CYC1 CYCS CYP20A1 CYP27A1 D2HGDH DAG1 DAP3 DBH DBI DBT DCAF8 DCAKD DCHS1 DCN DCTN1 DCTN2 DCTN3 DCXR DDAH2 DDB1 DDOST DDX17 DDX39B DECR1 DES DHODH DHRS11 DHRS4 DHRS7 DHRS7C DHX9 DIABLO DLAT DLD DLST DMAC2L DMD DNAJA2 DNAJA3 DNAJA4 DNAJB11 DNAJB4 DNAJC19 DNPEP DPY30 DPYSL2 DPYSL3 DSG2 DSP DSTN DTD1 DTNA DYNC1H1 DYNC1I1 DYNC1I2 DYNC1LI2 DYNLL2 DYNLRB1 DYSF ECE1 ECH1 ECHDC1 ECHDC2 ECHDC3 ECHS1 ECI2 ECSIT EDF1 EEF1A1 EEF1A2 EEF1B2 EEF1D EEF1G EEF2 EFHD1 EFHD2 EFTUD2 EHD1 EHD2 EHD4 EIF2S1 EIF3A EIF3B EIF3C EIF3F EIF3G EIF3H EIF3I EIF3K EIF3L EIF4A2 EIF4A3 EIF4B EIF4H EIF5A ELAVL1 ELOB ELOC EMC1 EMC2 EMD EMILIN1 EMILIN2 EML2 ENDOG ENG ENO1 ENO2 ENO3 ENPP1 ENTPD1 ENY2 EPB41L2 EPB41L3 EPHX1 EPHX2 EPN1 EPN2 EPRS1 ERH ERLEC1 ERLIN2 ERO1A ERP29 ERP44 ESAM ESD ESPN ESYT1 ESYT2 ETFA ETFB ETFDH ETHE1 EZR F11R F13A1 F2 F9 FAABTP FABP3 FABP4 FABP5 FAHD2A FAM114A2 FAM162A FBN1 FCGRT FCN2 FDPS FDX1 FECH FERMT2 FETUB FGA FGB FGG FH FHIT FHL1 FHL2 FIS1 FKBP1A FKBP1B FKBP2 FKBP3 FKBP4 FLII FLNA FLNB FLNC FLOT2 FMO1 FMOD FN1 FSCN1 FSD2 FUBP1 FUNDC1 FUNDC2 FUS FXN FYCO1 G3BP1 G3BP2 GADD45GIP1 GANAB GAPDH GAPDHS GATC GATD3 GBA1 GBE1 GC GCAT GCDH GCSH GDI1 GDI2 GET3 GFAP GFM1 GID8 GJA1 GK GLB1 GLG1 GLIPR2 GLO1 GLRX5 GLUD1 GNA11 GNAI1 GNAO1 GNAS GNB1 GNB2 GNB3 GNB4 GNG11 GNG7 GOLIM4 GOT1 GOT2 GPC1 GPD1L GPD2 GPI GPR158 GPS1 GPX1 GPX3 GPX4 GRN GRPEL1 GRSF1 GSN GSR GSTK1 GSTO1 GSTP1 GSTZ1 GYG1 GYPC GYS1 H1-0 H1-3 H2AC21 H2AC25 H2AX H2AZ2 H3-3A H3C15 HACL2 HADH HADHA HADHB HAGH HAPLN3 HAX1 HBB HBE1 HCCS HDAC2 HDGF HDHD2 HDHD5 HEBP1 HEXA HHATL HIBADH HIBCH HINT1 HK1 HMGB1 HMGB2 HMGCL HMGN3 HMOX1 HMOX2 HNRNPA1 HNRNPA2B1 HNRNPA3 HNRNPAB HNRNPC HNRNPD HNRNPF HNRNPH1 HNRNPH3 HNRNPK HNRNPL HNRNPM HNRNPU HNRNPUL2 HOGA1 HP HPRT1 HPS3 HPX HRAS HRC HRG HSCB HSD17B10 HSD17B12 HSD17B4 HSD17B8 HSDL2 HSP90AA1 HSP90AB1 HSP90B1 HSPA1L HSPA4 HSPA5 HSPA6 HSPA8 HSPA9 HSPB1 HSPB3 HSPB6 HSPB7 HSPB8 HSPD1 HSPE1 HSPG2 HTRA2 HYI HYOU1 HYPK IAH1 IARS2 ICAM1 IDH1 IDH2 IDH3A IDH3B IDH3G IGBP1 ILF2 ILF3 ILK IMMT IMPA1 IMPDH2 ISCA2 ISOC1 ISOC2 ISYNA1 ITGA1 ITGA5 ITGA7 ITGB1 ITIH1 ITIH2 ITIH3 ITIH4 IVD JCHAIN JPH2 KANK2 KARS1 KCNJ4 KGD4 KHDRBS1 KHSRP KIF5B KLHL41 KPNB1 KRT1 KRT10 KRT18 KRT19 KRT2 KRT3 KRT32 KRT5 KRT6A KRT73 KRT75 KTN1 KYAT1 KYAT3 LACTB LAD1 LAMA2 LAMA4 LAMA5 LAMB1 LAMB2 LAMC1 LAMP1 LAMP2 LAMTOR1 LAMTOR2 LAMTOR3 LAMTOR5 LANCL1 LAP3 LASP1 LCLAT1 LDB3 LDHA LDHB LDHD LEMD2 LETM1 LGALS1 LGALS3BP LIMS2 LIN7C LMAN2 LMNA LMNB1 LMNB2 LMO7 LMOD2 LNPEP LNPK LONP1 LPP LRPAP1 LRPPRC LRRC39 LRRC47 LRRC59 LRRFIP1 LRRFIP2 LSM4 LSM8 LSMEM2 LSS LTA4H LTBP4 LUM LXN LYPLA1 LYRM7 LYRM9 MACROD1 MACROH2A1 MACROH2A2 MAN2B1 MANF MAOA MAOB MAP4 MARCKS MAT2A MATR3 MAVS MB MBLAC2 MCAM MCAT MCCC1 MCCC2 MCEE MDH1 MDH2 ME2 ME3 MECR METAP1D MFAP1 MFAP2 MFAP4 MFAP5 MFF MFN2 MGLL MIA3 MICOS13 MIF MIX23 MLEC MLIP MLST8 MMAA MMRN2 MMUT MPC1 MPC2 MRC2 MRPL11 MRPL12 MRPL2 MRPL41 MRPL46 MRPL50 MRPL52 MRPS15 MRPS18B MRPS23 MRPS25 MRPS26 MRPS28 MRPS7 MRRF MSN MT-ATP8 MT-ND5 MTARC2 MTCH2 MTERF3 MTFR1L MTX1 MTX2 MVP MYBPC3 MYDGF MYH11 MYH13 MYH14 MYH15 MYH16 MYH2 MYH3 MYH4 MYH6 MYH7 MYH7B MYH9 MYL1 MYL10 MYL12A MYL2 MYL3 MYL4 MYL6 MYL7 MYL9 MYO1C MYOM1 MYOM2 MYOM3 MYOT MYOZ2 MYPN NACA NAGK NAP1L1 NAP1L4 NAPA NAPG NAXD NAXE NCAM1 NCEH1 NCLN NCSTN NDRG1 NDRG2 NDRG3 NDRG4 NDUFA1 NDUFA10 NDUFA11 NDUFA12 NDUFA13 NDUFA2 NDUFA3 NDUFA5 NDUFA6 NDUFA7 NDUFA8 NDUFA9 NDUFAB1 NDUFAF3 NDUFAF4 NDUFAF7 NDUFAF8 NDUFB1 NDUFB10 NDUFB11 NDUFB2 NDUFB3 NDUFB4 NDUFB5 NDUFB6 NDUFB7 NDUFB8 NDUFB9 NDUFC2 NDUFS1 NDUFS2 NDUFS3 NDUFS4 NDUFS5 NDUFS6 NDUFS7 NDUFS8 NDUFV1 NDUFV2 NDUFV3 NEBL NECTIN2 NEFM NENF NES NEXN NFE2L2 NFU1 NHERF2 NHLRC2 NIBAN1 NID1 NID2 NIPSNAP2 NIPSNAP3A NIPSNAP3B NIT1 NIT2 NLN NLRX1 NME2 NME3 NNT NONO NOP10 NPEPPS NPM1 NPPB NPTN NQO2 NRAP NSF NSFL1C NT5C1A NT5C3A NUCB1 NUCB2 NUCLEOLIN NUDC NUDT19 NUDT9 NUP62 OAT OBSCN OCIAD1 OGDH OGN OLA1 OLFML2A OPA1 OPA3 OPTN ORM1 OXA1L OXCT1 OXSM P4HA1 P4HB PA2G4 PABPC1 PABPC4 PACSIN2 PACSIN3 PAFAH1B1 PALM PALM2AKAP2 PALMD PARK7 PARVA PBXIP1 PCBD1 PCBD2 PCBP1 PCBP2 PCCA PCCB PCDH7 PCMT1 PCP4 PCSK1N PCYOX1 PCYT1A PDCD10 PDCD5 PDCD6 PDCD6IP PDGFRB PDHA1 PDHB PDHX PDIA2 PDIA3 PDIA4 PDIA6 PDK2 PDLIM1 PDLIM4 PDLIM5 PDP1 PDPR PEA15 PEBP1 PECAM1 PEPD PEX19 PFDN1 PFDN2 PFKM PFN1 PFN2 PGAM1 PGAM2 PGAM5 PGK1 PGM5 PGRMC1 PGRMC2 PHB1 PHB2 PHPT1 PHTF2 PHYH PICALM PIGS PITPNB PKD1 PKM PKP2 PLA2G7 PLAC9 PLBD2 PLEC PLEKHA7 PLG PLGRKT PLIN1 PLIN2 PLIN3 PLIN4 PLN PLPBP PLS3 PLSCR1 PLVAP PLXDC2 PLXNB1 PM20D1 PML PMPCA PMPCB PNPT1 PODN PODXL POLDIP2 POPDC1 POPDC2 POR POSTN PPIA PPIB PPIF PPIL1 PPM1B PPM1E PPOX PPP1CB PPP1CC PPP1R12B PPP1R13L PPP1R16A PPP1R2 PPP1R7 PPP2CB PPP2R1A PPP2R2A PPP2R5A PRDX1 PRDX2 PRDX3 PRDX4 PRDX6 PRELP PRKACA PRKACB PRKAR1A PRKAR1B PRKAR2A PRKCSH PROB1 PRPH PRTN3 PSAP PSMA1 PSMA2 PSMA3 PSMA4 PSMA5 PSMA6 PSMA7 PSMB1 PSMB2 PSMB3 PSMB4 PSMB6 PSMB7 PSMC1 PSMC2 PSMC3 PSMC4 PSMC5 PSMC6 PSMD1 PSMD11 PSMD12 PSMD2 PSMD4 PSMD7 PSMD9 PSME1 PSME2 PTBP1 PTCD3 PTGES2 PTGIS PTGR3 PTMS PTPMT1 PTRH2 PURA PURB PXDN PXN PYGB PYGL PYGM PYROXD2 PZP QDPR QKI RAB10 RAB11B RAB12 RAB14 RAB18 RAB1A RAB1B RAB2A RAB5B RAB5C RAB6A RAB7A RAB8A RAC1 RACK1 RAD23B RALA RAN RANBP1 RAP1A RBBP4 RBBP7 RBM24 RBM3 RBM8A RBMX RBP4 RCN1 RCN2 RCN3 RDH11 RDH13 RDH14 RDX REEP5 REEP6 RETN RHOA RHOC RMDN1 RMND1 RNH1 RNPS1 RPIA RPL10A RPL11 RPL12 RPL13 RPL13A RPL14 RPL17 RPL18 RPL21 RPL22 RPL23A RPL24 RPL26 RPL27 RPL27A RPL30 RPL32 RPL35 RPL36 RPL38 RPL4 RPL6 RPL7 RPL8 RPLP0 RPLP2 RPN1 RPN2 RPS10 RPS12 RPS13 RPS14 RPS15 RPS15A RPS16 RPS17 RPS18 RPS19 RPS2 RPS20 RPS21 RPS25 RPS28 RPS3 RPS3A RPS4X RPS5 RPS6 RPS7 RPSA RRAS RRAS2 RRBP1 RSU1 RTCB RTN3 RTN4 RTN4IP1 RTRAF RUVBL1 RUVBL2 RYR2 S100A12 S100A13 S100A14 S100A8 S100A9 S100B SAA2 SAMM50 SAR1A SAR1B SBK2 SCAND3 SCARB2 SCCPDH SCFD1 SDC2 SDHA SDHAF2 SDHB SDHC SDHD SDR39U1 SEC22B SEC23A SEC31A SEC61B SEL1L SELENBP1 SEPTIN11 SEPTIN2 SEPTIN7 SEPTIN8 SEPTIN9 SERHL2 SERPINA1 SERPINB1 SERPINB2 SERPINC1 SERPINH1 SET SF3A1 SF3A3 SF3B2 SF3B3 SF3B5 SFPQ SGCA SGCB SGCD SGCG SGTA SH3BGR SH3KBP1 SIRT2 SIRT3 SIRT5 SKP1 SLC16A1 SLC25A1 SLC25A11 SLC25A12 SLC25A13 SLC25A20 SLC25A24 SLC25A3 SLC25A4 SLC25A6 SLC27A1 SLC2A4 SLC8A1 SLIRP SLMAP SMAP1 SMIM20 SMPDL3B SMPX SMTN SMTNL2 SMU1 SMYD1 SNAP23 SNRNP70 SNRPD2 SNRPD3 SNRPF SNRPN SNTB2 SNU13 SNX2 SOD1 SOD2 SORBS1 SORBS2 SPARC SPARCL1 SPG7 SPR SPTA1 SPTAN1 SPTB SPTBN1 SQOR SRI SRL SRPRB SRSF1 SRSF2 SRSF3 SRSF6 SRSF7 SSB SSBP1 SSR1 SSR4 ST13 STARD7 STIP1 STOM STOML2 STRAP STRN STRN3 STX12 STX4 STX7 SUB1 SUCLA2 SUCLG1 SUCLG2 SUMO3 SUN2 SUOX SURF1 SVIL SWAP70 SYAP1 SYNCRIP SYNGR2 SYNJ2BP SYNPO SYNPO2 SYNPO2L TAGLN TAGLN2 TALDO1 TAPBP TAX1BP3 TCP1 TESC TEX264 TF TFAM TFG TFRC TGFBI TGM2 THRAP3 THY1 TIMM10 TIMM10B TIMM13 TIMM29 TIMM44 TIMM50 TIMM8A TIMM8B TIMM9 TINAGL1 TJP1 TLN1 TLN2 TMED10 TMED2 TMED7 TMED9 TMEM109 TMEM177 TMEM65 TMOD1 TMOD3 TMSB10 TMSB4X TMTC3 TMX1 TMX3 TMX4 TNNC1 TNNI1 TNNI3 TNNT1 TNNT2 TNS1 TNXB TOM1 TOMM22 TOMM70 TOR1AIP1 TOR1AIP2 TPD52 TPD52L2 TPI1 TPM1 TPM2 TPM3 TPM4 TPP1 TPP2 TPR TPT1 TRAPPC3 TRIAP1 TRIM28 TRIM54 TRIM55 TSFM TST TTR TUBA1A TUBA1B TUBA8 TUBB TUBB1 TUBB2A TUBB4B TUFM TWF2 TXLNB TXN TXN2 TXNDC12 TXNDC15 TXNDC5 TXNRD1 TXNRD2 UBA1 UBAC1 UBC UBE2D1 UBE2NL UBQLN1 UBQLN2 UBXN4 UFL1 UGGT1 UGP2 UNC45B UPF1 UQCC2 UQCC3 UQCR11 UQCRC1 UQCRC2 UQCRFS1 UQCRH UQCRQ USO1 USP5 VAMP3 VAPA VAPB VARS1 VASP VAT1 VCAM1 VCL VCP VDAC1 VDAC2 VDAC3 VIM VKORC1 VLDLR VPS25 VPS28 VPS29 VTN VWF WARS2 WDR1 WDR82 WFS1 YAP1 YBX1 YWHAB YWHAE YWHAG YWHAH YWHAQ YWHAZ ZAN

Column: mmc1.xlsx-ANOVA_Ftest-Gene; mmc1.xlsx-MI_vs_Sham-Gene; mmc1.xlsx-Overloading_vs_Sham-Gene; mmc1.xlsx-Unloading_vs_Sham-Gene; mmc1.xlsx-MI_vs_Overloading-Gene; and 2 more
Genes (1452): A1BG A2M AASS ABHD10 ABHD11 ABLIM1 ACAA1 ACAA2 ACAD10 ACAD8 ACAD9 ACADL ACADM ACADS ACADSB ACADVL ACAT1 ACE ACO1 ACO2 ACOT13 ACOT6 ACOT9 ACSF2 ACSF3 ACSL1 ACSS1 ACSS3 ACTA1 ACTA2 ACTBL2 ACTG1 ACTG2 ACTL6A ACTN1 ACTN2 ACTN4 ACTR1A ACTR2 ACTR3 ACY1 ACYP2 ADD1 ADGRE5 ADH5 ADHFE1 ADIPOQ ADPRHL1 ADRM1 ADSS1 AFG3L2 AGL AGRN AHCY AHNAK AHSG AIFM1 AIMP1 AK1 AK2 AK3 AKAP19 AKR1A1 AKR1B1 AKR7A2 ALAD ALB ALCAM ALDH3A2 ALDH4A1 ALDH5A1 ALDH6A1 ALDH7A1 ALDH9A1 ALDOA ALDOC ALPL ANK3 ANKRD1 ANP32A ANXA1 ANXA11 ANXA2 ANXA4 ANXA5 ANXA6 ANXA7 AP2B1 APMAP APOA1 APOA4 APOBEC2 APOC2 APOC3 APOE APOO APOOL APP ARF1 ARHGDIA ARL6IP5 ARPC2 ARPC3 ARPC5 ARPC5L ART3 ARVCF ASPN ASRGL1 ATAD1 ATAD3A ATP1A1 ATP1A2 ATP1B1 ATP1B4 ATP2A2 ATP2B4 ATP5F1A ATP5F1B ATP5F1C ATP5F1D ATP5IF1 ATP5ME ATP5MF ATP5MG ATP5MK ATP5PB ATP5PD ATP5PF ATP5PO ATP6V1A ATP6V1E1 ATPAF1 AXDND1 B2M BAG2 BAG3 BANF1 BASP1 BCAM BCAP31 BCAT2 BCKDHA BCKDHB BCKDK BCL2L13 BCLAF1 BCS1L BDH1 BDH2 BGN BLMH BLVRB BNIP3 BOLA3 BPHL BSG BST1 BZW2 C1QBP C3 C4A CA1 CA2 CACNA2D1 CALD1 CALM3 CALR CALU CAMK2B CAMK2D CANX CAP1 CAP2 CAPN1 CAPN2 CAPNS1 CAPRIN1 CAPZA1 CAPZA2 CAPZB CARS2 CASQ2 CAST CAT CAV1 CAV3 CAVIN1 CAVIN2 CAVIN3 CBX1 CBX3 CCAR2 CCDC47 CCDC51 CCT2 CCT3 CCT4 CCT5 CCT6A CCT7 CCT8 CD36 CD44 CD59 CD5L CD74 CDC37 CDC42 CDH13 CDH2 CDH5 CDK5RAP1 CES1 CETN2 CFB CFL1 CFL2 CHCHD2 CHCHD3 CHCHD4 CHCHD5 CHCHD6 CHGB CHP1 CHTOP CISD3 CKAP4 CKB CKM CKMT2 CLCC1 CLEC3B CLIC1 CLIC4 CLIC5 CLIP1 CLPP CLTA CLTB CLTC CLU CLYBL CMC1 CMYA5 CNN1 CNP CNPY2 COA3 COA6 COL14A1 COL15A1 COL18A1 COL6A1 COL6A2 COL6A3 COL6A6 COLGALT1 COMP COMT COMTD1 COPS2 COPS3 COPS4 COPS5 COPS6 COPS7A COPS8 COPZ1 COQ3 COQ4 COQ5 COQ6 COQ7 COQ8A COQ9 CORO1B COX17 COX19 COX20 COX4I1 COX5A COX5B COX6A1 COX6A2 COX6B1 COX6C COX7A1 COX7A2L COX7C COXFA4 CP CPB2 CPLX1 CPNE3 CPT1B CPT2 CRAT CRELD1 CRIP2 CRYAB CRYZ CS CSNK2A1 CSNK2B CSRP1 CSRP3 CST3 CSTB CTNNA1 CTNNA3 CTNNB1 CTNND1 CTSB CTSD CTSZ CTTN CUL5 CUTA CYB5A CYB5B CYB5R1 CYB5R3 CYC1 CYCS CYP20A1 CYP27A1 D2HGDH DAG1 DAP3 DBH DBI DBT DCAF8 DCAKD DCN DCTN1 DCTN2 DCTN3 DCXR DDAH2 DDB1 DDOST DDX17 DDX39B DDX6 DECR1 DES DHODH DHRS11 DHRS4 DHRS7 DHRS7C DHX9 DIABLO DLAT DLD DLST DMAC2L DMD DNAJA2 DNAJA3 DNAJA4 DNAJB11 DNAJB4 DNAJC19 DNPEP DPY30 DPYSL2 DPYSL3 DSG2 DSP DSTN DTD1 DTNA DYNC1H1 DYNC1I1 DYNC1I2 DYNC1LI2 DYNLL2 DYNLRB1 DYSF ECE1 ECH1 ECHDC2 ECHDC3 ECHS1 ECI1 ECI2 ECSIT EDF1 EEF1A1 EEF1A2 EEF1B2 EEF1D EEF1G EEF2 EFHD1 EFHD2 EFTUD2 EHD1 EHD2 EHD4 EIF2S1 EIF3A EIF3B EIF3C EIF3F EIF3G EIF3H EIF3I EIF3K EIF4A2 EIF4A3 EIF4B EIF4H EIF5A ELAVL1 ELOB ELOC EMC2 EMD EMILIN2 EML2 ENDOG ENG ENO1 ENO2 ENO3 ENPP1 ENTPD1 ENY2 EPB41L2 EPB41L3 EPHX1 EPHX2 EPRS1 ERH ERLEC1 ERLIN2 ERP29 ERP44 ESAM ESD ESYT1 ETFA ETFB ETFDH ETHE1 EZR F2 F9 FABP3 FABP4 FABP5 FAHD2A FAM114A2 FAM162A FCGRT FCN2 FDX1 FECH FERMT2 FGA FGB FGG FH FHIT FHL1 FHL2 FIS1 FKBP1A FKBP1B FKBP3 FLII FLNA FLNC FLOT2 FMOD FN1 FSCN1 FSD2 FUBP1 FUNDC1 FUNDC2 FUS FXN G3BP1 G3BP2 GANAB GAPDH GAPDHS GATC GATD3 GBA1 GBE1 GC GCAT GCDH GCSH GDI1 GDI2 GET3 GFM1 GID8 GJA1 GK GLG1 GLIPR2 GLO1 GLRX5 GLUD1 GNA11 GNAI1 GNAI2 GNAO1 GNAS GNB1 GNB2 GNG11 GNG7 GOT1 GOT2 GPC1 GPD1L GPD2 GPI GPR158 GPS1 GPX1 GPX3 GPX4 GRB2 GRPEL1 GRSF1 GSN GSR GSTK1 GSTO1 GSTP1 GSTZ1 GYG1 GYPC GYS1 H1-0 H1-3 H2AC21 H2AC25 H2AX H2AZ2 H3-3A HACL2 HADH HADHA HADHB HAGH HAPLN3 HBB HBE1 HCCS HDAC2 HDGF HDHD2 HDHD5 HEXA HHATL HIBADH HIBCH HINT1 HK1 HMGB1 HMGB2 HMGCL HMOX2 HNRNPA1 HNRNPA2B1 HNRNPA3 HNRNPAB HNRNPC HNRNPD HNRNPF HNRNPH1 HNRNPH3 HNRNPK HNRNPL HNRNPM HNRNPU HNRNPUL2 HOGA1 HP HPRT1 HPX HRAS HRC HRG HSCB HSD17B10 HSD17B12 HSD17B4 HSD17B8 HSDL2 HSP90AA1 HSP90AB1 HSP90B1 HSPA4 HSPA5 HSPA6 HSPA8 HSPA9 HSPB1 HSPB3 HSPB6 HSPB7 HSPB8 HSPD1 HSPE1 HSPG2 HTRA2 HYI HYOU1 HYPK IAH1 IARS2 ICAM1 IDH1 IDH2 IDH3A IDH3B IDH3G IGBP1 ILF2 ILF3 ILK IMMT IMPA1 IMPDH2 ISCA2 ISOC1 ISOC2 ISYNA1 ITGA1 ITGA5 ITGA7 ITGB1 ITIH1 ITIH2 ITIH3 ITIH4 IVD JCHAIN JPH2 KANK2 KARS1 KCNJ4 KGD4 KHDRBS1 KHSRP KLHL41 KPNB1 KRT1 KRT10 KRT18 KRT19 KRT2 KRT3 KRT5 KRT6A KRT73 KRT75 KTN1 KYAT1 KYAT3 LACTB LAD1 LAMA2 LAMA4 LAMB1 LAMB2 LAMC1 LAMP1 LAMP2 LAMTOR1 LAMTOR3 LAMTOR5 LANCL1 LAP3 LASP1 LCLAT1 LDB3 LDHA LDHB LDHD LEMD2 LETM1 LGALS1 LGALS3BP LIN7C LMAN2 LMNA LMNB1 LMNB2 LMO7 LMOD2 LNPEP LNPK LONP1 LPP LRPAP1 LRPPRC LRRC39 LRRC59 LRRFIP1 LRRFIP2 LSM4 LSM8 LSS LTA4H LTBP4 LUM LYPLA1 LYRM7 LYRM9 MACROD1 MACROH2A1 MACROH2A2 MAN2B1 MANF MAOA MAOB MAP4 MARCKS MAT2A MATR3 MAVS MB MCAM MCCC1 MCCC2 MCEE MDH1 MDH2 ME2 ME3 MECR METAP1D MFAP1 MFAP2 MFAP4 MFAP5 MFF MFN2 MGLL MIA3 MICOS13 MIF MIX23 MLEC MLIP MLST8 MMAA MMRN2 MMUT MPC1 MPC2 MRC2 MRPL11 MRPL12 MRPL2 MRPL41 MRPL46 MRPL50 MRPS15 MRPS23 MRPS26 MRPS28 MRPS7 MRRF MSN MT-ATP8 MT-CO2 MT-ND5 MTARC2 MTCH2 MTERF3 MTFR1L MTX1 MTX2 MVP MYBPC3 MYH11 MYH13 MYH14 MYH15 MYH2 MYH6 MYH7 MYH9 MYL1 MYL12A MYL2 MYL3 MYL4 MYL6 MYL7 MYL9 MYO1C MYOM1 MYOM2 MYOM3 MYOT MYOZ2 MYPN NACA NAGK NAP1L1 NAP1L4 NAPA NAPG NAXD NAXE NCAM1 NCEH1 NCLN NCSTN NDRG1 NDRG2 NDRG3 NDRG4 NDUFA1 NDUFA10 NDUFA11 NDUFA12 NDUFA13 NDUFA2 NDUFA3 NDUFA5 NDUFA6 NDUFA7 NDUFA8 NDUFA9 NDUFAB1 NDUFAF3 NDUFAF4 NDUFAF7 NDUFAF8 NDUFB1 NDUFB10 NDUFB11 NDUFB2 NDUFB3 NDUFB4 NDUFB5 NDUFB6 NDUFB7 NDUFB8 NDUFB9 NDUFC2 NDUFS1 NDUFS2 NDUFS3 NDUFS4 NDUFS5 NDUFS6 NDUFS7 NDUFS8 NDUFV1 NDUFV2 NDUFV3 NEBL NENF NES NEXN NFE2L2 NFU1 NHERF2 NHLRC2 NIBAN1 NID1 NID2 NIPSNAP2 NIT2 NLN NLRX1 NME2 NNT NONO NPEPPS NPM1 NPPB NPTN NQO2 NRAP NSF NSFL1C NT5C1A NT5C3A NUCB1 NUCB2 NUCLEOLIN NUDC NUDT19 NUDT9 OAT OBSCN OCIAD1 OGDH OGN OLA1 OLFML2A OPA1 OPA3 ORM1 OXA1L OXCT1 P4HA1 P4HB PA2G4 PABPC1 PABPC4 PACSIN2 PACSIN3 PAFAH1B1 PALM2AKAP2 PALMD PARK7 PARVA PBXIP1 PCBD1 PCBD2 PCBP1 PCBP2 PCCA PCCB PCDH7 PCMT1 PCP4 PCSK1N PCYOX1 PCYT1A PDCD10 PDCD5 PDCD6 PDCD6IP PDGFRB PDHA1 PDHB PDHX PDIA2 PDIA3 PDIA4 PDIA6 PDLIM1 PDLIM4 PDLIM5 PDP1 PDPR PEA15 PEBP1 PECAM1 PEPD PEX19 PFDN2 PFKM PFN1 PFN2 PGAM1 PGAM2 PGAM5 PGK1 PGM5 PGRMC1 PGRMC2 PHB1 PHB2 PHPT1 PHTF2 PICALM PITPNB PKD1 PKM PKP2 PLA2G7 PLAC9 PLEC PLEKHA7 PLG PLGRKT PLIN3 PLIN4 PLN PLPBP PLS3 PLSCR1 PLVAP PLXDC2 PLXNB1 PM20D1 PML PMPCA PMPCB PNPT1 PODN PODXL POLDIP2 POPDC1 POPDC2 POR POSTN PPIA PPIB PPIF PPIL1 PPM1B PPM1E PPOX PPP1CB PPP1R12B PPP1R13L PPP1R16A PPP1R2 PPP1R7 PPP2CB PPP2R1A PPP2R2A PPP2R5A PRDX1 PRDX2 PRDX3 PRDX4 PRDX6 PRELP PRKACA PRKACB PRKAR1A PRKAR1B PRKAR2A PRKCSH PROB1 PRPH PRTN3 PSAP PSMA1 PSMA2 PSMA3 PSMA4 PSMA5 PSMA6 PSMA7 PSMB1 PSMB3 PSMB4 PSMB6 PSMC1 PSMC2 PSMC3 PSMC4 PSMC5 PSMC6 PSMD1 PSMD11 PSMD12 PSMD2 PSMD4 PSMD7 PSMD9 PSME1 PSME2 PTBP1 PTCD3 PTGES2 PTGIS PTGR3 PTMS PTPMT1 PTRH2 PURA PURB PXDN PXN PYGB PYGL PYGM PYROXD2 PZP QDPR QKI RAB10 RAB11B RAB12 RAB14 RAB18 RAB1B RAB2A RAB5B RAB5C RAB6A RAB7A RAB8A RAC1 RACK1 RAD23B RALA RAN RANBP1 RAP1A RBBP4 RBBP7 RBM24 RBM3 RBM8A RBMX RCN1 RCN2 RCN3 RDH13 RDX REEP5 REEP6 RETN RHOA RHOB RHOC RMDN1 RNH1 RPIA RPL10A RPL11 RPL12 RPL13 RPL13A RPL14 RPL15 RPL17 RPL18 RPL21 RPL22 RPL24 RPL26 RPL27 RPL27A RPL30 RPL32 RPL35 RPL36 RPL38 RPL4 RPL6 RPL7 RPL8 RPLP0 RPLP2 RPN1 RPN2 RPS10 RPS12 RPS13 RPS14 RPS15 RPS15A RPS16 RPS17 RPS18 RPS19 RPS2 RPS20 RPS21 RPS25 RPS3 RPS3A RPS4X RPS5 RPS6 RPSA RRAS RRAS2 RRBP1 RSU1 RTCB RTN3 RTN4 RTN4IP1 RTRAF RUVBL1 RUVBL2 RYR2 S100A10 S100A12 S100A13 S100A14 S100A8 S100A9 S100B SAMM50 SAR1A SAR1B SBK2 SCAND3 SCARB2 SCCPDH SCFD1 SDHA SDHAF2 SDHAF4 SDHB SDHC SDHD SDR39U1 SEC22B SEC23A SEC31A SEC61B SEL1L SELENBP1 SEPTIN11 SEPTIN2 SEPTIN7 SEPTIN8 SEPTIN9 SERHL2 SERPINA1 SERPINB1 SERPINB2 SERPINC1 SERPINH1 SET SF3A1 SF3A3 SF3B2 SF3B3 SF3B5 SFPQ SGCA SGCB SGCD SGCG SGTA SH3KBP1 SIRT2 SIRT3 SIRT5 SKP1 SLC16A1 SLC25A1 SLC25A11 SLC25A12 SLC25A13 SLC25A20 SLC25A24 SLC25A3 SLC25A4 SLC25A6 SLC27A1 SLC2A4 SLC8A1 SLIRP SLMAP SMIM20 SMPDL3B SMPX SMTNL2 SMU1 SMYD1 SNAP23 SNRNP70 SNRPD2 SNRPD3 SNRPF SNRPN SNTB2 SNU13 SNX2 SOD1 SOD2 SORBS1 SORBS2 SPR SPTA1 SPTAN1 SPTB SPTBN1 SQOR SRI SRL SRSF1 SRSF2 SRSF3 SRSF7 SSB SSBP1 SSR1 SSR4 ST13 STARD7 STIP1 STOM STOML2 STRAP STRN STRN3 STX12 STX4 STX7 SUB1 SUCLA2 SUCLG1 SUCLG2 SUMO3 SUN2 SUOX SURF1 SVIL SYNCRIP SYNJ2BP SYNPO SYNPO2 SYNPO2L TAGLN TAGLN2 TALDO1 TAPBP TAX1BP3 TCP1 TESC TEX264 TF TFAM TFG TFRC TGFBI TGM2 THRAP3 THY1 TIMM10 TIMM10B TIMM13 TIMM29 TIMM44 TIMM50 TIMM8A TIMM8B TIMM9 TINAGL1 TJP1 TKT TLN1 TLN2 TMED10 TMED2 TMED7 TMED9 TMEM109 TMEM177 TMEM65 TMOD1 TMOD3 TMSB10 TMSB4X TMX1 TMX3 TMX4 TNNC1 TNNI1 TNNI3 TNNT1 TNNT2 TNS1 TNXB TOM1 TOMM22 TOMM70 TOR1AIP1 TPD52 TPD52L2 TPI1 TPM1 TPM2 TPM3 TPM4 TPP1 TPP2 TPT1 TRAPPC3 TRIAP1 TRIM54 TRIM55 TSFM TST TTR TUBA1B TUBA8 TUBB TUBB1 TUBB2A TUBB4B TUFM TWF2 TXLNB TXN TXN2 TXNDC12 TXNDC15 TXNDC5 TXNRD1 TXNRD2 UBA1 UBC UBE2D1 UBE2N UBQLN1 UBXN4 UGGT1 UGP2 UNC45B UPF1 UQCC2 UQCC3 UQCR10 UQCRC1 UQCRC2 UQCRFS1 UQCRH UQCRQ USO1 USP5 VAMP3 VAPA VAPB VAT1 VCL VCP VDAC1 VDAC2 VDAC3 VIM VKORC1 VLDLR VPS25 VPS29 VTN WARS2 WDR1 WDR82 WFS1 YAP1 YBX1 YWHAB YWHAE YWHAG YWHAH YWHAQ YWHAZ ZAN
